Paper: PMC11587662
Source: Rummagene, which extracts columns of genes from supplementary tables. Genes are given as human symbols even where the study used another organism, and not in the table's order.

Column: 13058_2024_Article_1923.nxml-Table_2-Nearest_gene
Genes (9): SLC4A7, ESR1, TOX3, SKIDA1, GIPR, FTO, HNF4G, ADAM29, ZMIZ1

Column: 13058_2024_1923_MOESM1_ESM.xlsx-Supplementary_Table_6-Unnamed_19
Genes (5): HNF4G, HCN1, ESR1, TOX3, FTO

Column: 13058_2024_1923_MOESM1_ESM.xlsx-Supplementary_Table_7-Unnamed_1; 13058_2024_1923_MOESM1_ESM.xlsx-Supplementary_Table_7-Unnamed_2
Genes (26): RALB, DNAJC1, FTO, MLLT10, CCDC117, ADAM29, EPB41L5, SKIDA1, TTC28, QPCTL, INHBB, NEBL, SNRPD2, CHEK2, HCN1, ZMIZ1, GLRA3, HSCB, TMEM185B, XBP1, SLC4A7, GIPR, HNF4G, ESR1, PITPNB, TOX3

Column: 13058_2024_1923_MOESM1_ESM.xlsx-Supplementary_Table_7-Unnamed_9
Genes (27): SLC4A7, FNDC3A, SNRPD2, MLLT10, TMEM185B, EPB41L5, NEBL, HCN1, ESR1, GIPR, ZMIZ1, HSCB, CHEK2, FTO, ADAM29, TOX3, QPCTL, HNF4G, RALB, TTC28, SKIDA1, CCDC117, INHBB, GLRA3, PITPNB, DNAJC1, XBP1

Column: 13058_2024_1923_MOESM1_ESM.xlsx-Supplementary_Table_8-Unnamed_4
Genes (7): RALB, SKIDA1, ZMIZ1, MLLT10, SNRPD2, FTO, ESR1

Column: 13058_2024_1923_MOESM1_ESM.xlsx-Supplementary_Table_9-Unnamed_1; 13058_2024_1923_MOESM1_ESM.xlsx-Supplementary_Table_9-Unnamed_2
Genes (13): CCNE1, CMSS1, SPRY4, FTO, SKIDA1, FGFR2, SNRPD2, DFFA, ESR1, MLLT10, RALB, CORT, ZMIZ1

Column: 13058_2024_1923_MOESM1_ESM.xlsx-Supplementary_Table_10-Unnamed_1; 13058_2024_1923_MOESM1_ESM.xlsx-Supplementary_Table_10-Unnamed_2
Genes (419): XBP1, SIN3A, KRIT1, HAPLN4, FKBP8, AP5B1, RBBP8, TECPR1, ANXA13, MRPS30, ZSWIM1, PLVAP, OR2B3, PPP2R1B, UBQLN4, PLTP, CDKAL1, PDE4D, SIVA1, EFEMP2, HCN1, KRTCAP2, CLK2, ZNF365, MFSD2A, CPEB3, ISYNA1, MRPS18C, FES, NDUFA13, PTPN9, NKX2-1, TESK2, STXBP4, EBLN1, SLC4A7, AHRR, FST, PELI3, RAD54L, SLC50A1, CBX8, POMGNT1, DNAJC1, WNT3, NIM1K, ZNF404, RSBN1, TSSK6, TGFBR2, SCAMP3, ARHGAP27, GMIP, AMPD2, RIN3, TMEM184B, LYPD5, LRRC37A, NCAN, TALDO1, DNAH9, CRACR2B, SSR2, POLR3GL, EBF1, ADO, KCNN4, ATXN7, SETD9, HNF4G, ARRDC3, MUS81, CPLX3, PANO1, SYCE2, SPIRE2, DRAP1, ZNRF3, PIP4K2A, PRC1, ATP13A1, ZBTB38, MRPL11, CCDC88C, FTO, ANO8, AKR1A1, PEX14, MIER3, ESR1, CCNE1, ZBTB10, LGR6, FARSA, PAQR6, CCDC117, CHST9, TNS1, LMX1B, GPC5, MTAP, LURAP1, ATG10, FOSL1, ZNF704, RANBP9, OR2B6, GCAT, FAAH, C11orf86, PRICKLE2, TAGLN, POU5F1B, ARID1B, LRRN2, PHLDB3, TRIM46, DNAJC27, GOLGA6D, RALB, RAB3C, ZC3H11A, SMC2, PHTF1, TSPAN1, GNAO1, ASTN2, SLC6A18, SACK1F, SEMA4A, UQCRH, RPLP2, NEK10, SLC7A1, DPM3, CCDC170, ABHD8, EFR3B, ULK3, ALG9, EGR2, CFLAR, FAM53B, NEIL1, BECN1, CDYL2, TLR1, KANSL1, PTPN22, DLX2, CDKN2A, PIK3C2B, PHGDH, CYP11A1, KCNU1, GTPBP3, FGFR2, TMEM151A, LRRC63, SGCE, SLC8A1, SUGP1, CYBRD1, TRIM27, FDPS, ADCY3, BSN, GIPR, AKAP9, PLA2G6, TNNT3, CFL1, OVOL1, FAM185A, C11orf68, KCTD1, RAD23A, COL8A1, TET2, PNPLA2, PIDD1, C1orf185, S1PR1, SLC25A22, TRMT1, ACOXL, REG4, USHBP1, LSP1, SLC25A21, GRHL1, KLF4, TERT, GPR161, CSK, ZNF45, ASH1L, NIPAL1, DAP3, HELQ, ARMC10, ZNF19, MYL3, SNX32, SLC14A2, PPIL3, INTS10, ZBTB2, CTSA, MSTO1, SETBP1, TCF25, SLC16A8, CCDC33, GSTM2, ANTXR1, SLC6A19, ANKLE1, CHRNB1, PIK3R1, ZDHHC24, MDM4, RNF115, BABAM1, SWAP70, BHLHA15, PGD, DCLRE1B, BMF, TTC28, TIAL1, SIRT5, PLEKHM1, SKIDA1, HMGCS2, MAPT, CORT, MRPL23, SNUPN, RASA2, CLK1, NSUN4, TMIE, CCND1, TRPM3, ATE1, AHI1, ITPR1, GAB1, HSPA4, MAU2, WNT7B, CYP51A1, PKD2, MUTYH, SLC25A44, RNF123, RCCD1, SNRPD2, POMC, RAD51B, ADSL, YJEFN3, CPEB4, DDA1, FURIN, VPS33B, EIF5A2, ORC2, PAX9, TCF7L2, PIK3R3, PRDM6, DNMT3A, DFFA, CASZ1, CHEK2, PCM1, NASP, TRIM31, EFNA1, ZNF283, RUNX3, MAN2C1, SGSM3, ZNF101, NOL7, ARHGEF5, YBX2, MUC1, CEND1, THOC7, LYPD3, TLR6, ITGA10, ELL, CD160, ZBED6, TM6SF2, MLLT10, NPAS4, CD34, COL1A2, TNRC6B, MTERF1, THBS3, MAN2A2, ETHE1, MAFF, SPPL2C, ADAM29, CDCA7, TOE1, BCL2L15, LYL1, CTSW, EXT1, INCENP, PKLR, ZBTB35, RIT1, LEKR1, TACC2, RBM8A, ZNF311, NRIP1, PSMD6, GDI2, FBXL13, LIX1L, KCNK2, TRIM32, SSBP4, NSMCE4A, IMP3, ZFPM2, MAGI3, ARL17B, NREP, ZNF276, FIBP, NSF, MTX1, AP1G1, YY1AP1, TOX3, LAMTOR2, NDUFB3, TNP1, TXNIP, ANKIB1, IFITM1, MAP3K1, STH, RPP21, L3MBTL3, ESRRG, DCAF6, CCDC85B, PMF1, COX11, LRRC41, FGF10, MAST2, BGLAP, HSCB, MPC2, MST1, LRRC17, LRRD1, CILP2, RUSC1, BTN2A1, FILIP1L, SCAMP2, HCN3, C11orf65, FOXP1, BRD10, NFIX, TOM1L1, CMSS1, TOP6BL, GATAD2A, AP4B1, PDCD6, UNC45A, GSTM4, KLHDC7A, ANO9, CASP8, SPTBN2, AKT1, LRRC25, FOXI1, MRPL34, PRSS50, NR2F6, ACTN3, TLR10, HPDL, MLANA, DAND5, CDKN2B, NAGLU, RPS23, FBXO32, BAIAP2L2, ZMIZ1, BCL2, COMMD4, ADCY9, SERTAD4, ZSWIM3, NNT, CRHR1, WDR43, HABP2, AMFR

Column: 13058_2024_1923_MOESM1_ESM.xlsx-Supplementary_Table_13-Unnamed_2; 13058_2024_1923_MOESM1_ESM.xlsx-Supplementary_Table_13-Unnamed_3
Genes (10): CORT, RALB, PARK7, TPCN2, ANKLE1, NSF, WNT3, CYBRD1, INHBB, GDI2

Column: 13058_2024_1923_MOESM1_ESM.xlsx-Supplementary_Table_14-Unnamed_2; 13058_2024_1923_MOESM1_ESM.xlsx-Supplementary_Table_14-Unnamed_3
Genes (281): ZFYVE26, EOMES, CTSW, EPS15, DNPH1, KRIT1, CBX8, ADCY9, MAN2C1, MRPL34, POMGNT1, PHLDB3, PIDD1, PLEKHM1, MAP2K4, FIBP, PAQR6, NKX3-1, SSBP4, CDC7, MPI, NSF, PTDSS2, ADAM15, HSPA4, LRRN2, TMEM79, TNNT3, GABPB1, MST1, BTN3A2, REX1BD, FLACC1, APOBEC3A, FAAH, ZNF37A, CDKN2B, MTX1, LRRC25, YJEFN3, PAX9, LURAP1, EPB41L5, THBS3, LIX1L, ARHGAP27, RNH1, FLOT1, OVOL1, MDM4, TOM1L1, KANSL1, CFL1, RHOD, STXBP4, CD151, ZNF155, GATAD2A, MUC1, ZKSCAN4, IP6K2, CNTNAP1, IRF2BPL, PPIL3, SDHA, CDKAL1, HNF4G, FES, DNAJC27, TSSK6, RPS23, PMF1, ATG10, OPRL1, RPS18, IER3, PPM1K, TRIM38, MRPS30, BBS2, ZSCAN26, RCC1L, YBEY, MAU2, APEH, SYT11, SLC9A3, SLC26A5, GPBP1, ATXN10, NSUN4, SLC22A5, CENPO, HLA-G, PEX14, GLMP, SLC4A7, ATE1, ZNF404, MCHR1, ADSS1, ELL, MC1R, TTC28, PDCD6, HLA-A, PARP8, TEC, SLC6A3, SCAMP3, XBP1, GSTM5, RFXANK, MARCHF11, COX11, EEF1AKMT2, FAM114A1, RETREG3, ALS2CL, TXLNB, OCEL1, INHBB, PDLIM4, SLC22A4, NSMCE4A, PSORS1C1, EFEMP2, HAPLN4, NDUFA13, CDC14A, FANCA, NCOA1, CPLX3, CRACR2B, ADCY3, RBBP8, IMP3, WDR43, GIPR, PRSS16, ARL14EP, GCDH, CLVS2, DCLK2, BANF1, PPP1CB, ZNF283, GSTM4, CYP11A1, PAFAH1B2, OR2H2, SETD9, SIRT5, TRMT61B, LGR6, TLR6, NEIL2, MAST2, TAGLN, RIT1, RCCD1, S100B, RBM6, ZNF311, MRI1, PLVAP, ABO, SNX32, HLA-DOB, P4HA2, TRIM10, TOP3A, ZBTB38, LMTK2, TRIOBP, ULK3, GSTM3, CMSS1, MUS81, B4GAT1, PILRA, UBA7, SDK1, EXOC3, APOBEC3B, SIVA1, TLR10, MRPL23, SLC18B1, CBX6, DAP3, L3MBTL3, CSK, LRRC37A, RPP25, ZFP57, LSS, SLC25A44, OGFOD1, CORT, PILRB, SMC2, MAFF, SMG5, ASH1L, GLRA3, HSD3B2, CTSF, KCNN4, GSTM1, CEND1, RALB, ZNF596, CENPS, EFNA1, SNUPN, GDI2, CCDC127, PICK1, AKT1, THOC7, CYBRD1, CCNE1, PANO1, PLA2G6, SCAMP2, CCDC170, H1-0, PNPLA2, LPAR2, PARK7, PITPNB, ISYNA1, DFFA, SPATA2L, KLHDC7A, GBA1, EPS8L2, SEMA4A, TLR1, RNASEH2C, VPS33B, STC1, HDDC3, ANKLE1, MAP3K11, CPEB4, TPCN2, CRHR1, CCDC88C, WNT3, NEBL, BAIAP2L2, IFITM3, ZNF23, TMEM184B, TMEM45A, ZNF365, PTRHD1, CWC22, NAGLU, ERMP1, PPP1R18, RGS19, AKAP9, HSF2, ABHD8, CYP1A1, LRFN4, MAN2A2, GSTM2, SPIRE2, COG5, PKDCC, CASP8, TRAF3IP3, EXT1, RPLP2, A4GALT, TM6SF2, ZKSCAN3
